Paper: PMC11328671 (part 1 of 5)
Gene lists read by software from the paper's tables and supplementary files (Rummagene). Names were converted to human gene symbols, whatever the organism studied; row order is not kept.

Column: jitc-12-4-s003.pdf-0-A1BG
Genes (43): A1CF, A2M, A2ML1, A3GALT2, A4GALT, A4GNT, AAAS, AACS, AADAC, AADACL2, AADACL3, AADACL4, AADAT, AAGAB, AAK1, AAMDC, AAMP, AANAT, AAR2, AARD, AARS1, AARS2, AARSD1, AASDH, AASDHPPT, AASS, AATF, ABAT, ABCA1, ABCA10, ABCA12, ABCA13, ABCA2, ABCA3, ABCA4, ABCA5, ABCA6, ABCA7, ABCA8, ABCA9, LMTK1, PRXL2C, PVALEF

Column: jitc-12-4-s003.pdf-1-ABCA9-AS1
Genes (52): ABCB1, ABCB10, ABCB11, ABCB4, ABCB5, ABCB6, ABCB7, ABCB8, ABCB9, ABCC1, ABCC10, ABCC11, ABCC12, ABCC2, ABCC3, ABCC4, ABCC5, ABCC6, ABCC8, ABCC9, ABCD1, ABCD2, ABCD3, ABCD4, ABCE1, ABCF1, ABCF2, ABCF3, ABCG1, ABCG2, ABCG4, ABCG5, ABCG8, ABHD1, ABHD10, ABHD11, ABHD12, ABHD12B, ABHD13, ABHD14A, ABHD14A-ACY1, ABHD14B, ABHD15, ABHD16A, ABHD16B, ABHD17A, ABHD17B, ABHD17C, ABHD2, ABHD3, ABHD4, ABHD5

Column: jitc-12-4-s003.pdf-2-ABHD6
Genes (57): ABHD8, ABI1, ABI2, ABI3, ABI3BP, ABL1, ABL2, ABLIM1, ABLIM2, ABLIM3, ABO, ABR, ABRA, ABRACL, ABT1, ABTB1, ABTB2, ACAA1, ACAA2, ACACA, ACACB, ACAD10, ACAD11, ACAD8, ACAD9, ACADL, ACADM, ACADS, ACADSB, ACADVL, ACAN, ACAP1, ACAP2, ACAP3, ACAT1, ACAT2, ACBD3, ACBD4, ACBD5, ACBD6, ACBD7, ACCS, ACCSL, ACD, ACE, ACE2, ACER1, ACER2, ACER3, ACHE, ACIN1, ACKR1, ACKR2, ACKR3, ACKR4, ACLY, ACMSD

Column: jitc-12-4-s003.pdf-3-ACO1
Genes (53): ACO2, ACOT1, ACOT11, ACOT12, ACOT13, ACOT2, ACOT4, ACOT6, ACOT7, ACOT8, ACOT9, ACOX1, ACOX2, ACOX3, ACOXL, ACP1, ACP2, ACP3, ACP4, ACP5, ACP6, ACR, ACRBP, ACRV1, ACSBG1, ACSBG2, ACSF2, ACSF3, ACSL1, ACSL3, ACSL4, ACSL5, ACSL6, ACSM1, ACSM2A, ACSM2B, ACSM3, ACSM4, ACSM5, ACSM6, ACSS1, ACSS2, ACSS3, ACTA1, ACTA2, ACTB, ACTBL2, ACTC1, ACTG1, ACTG2, ACTL10, ACTL6A, GCNA

Column: jitc-12-4-s003.pdf-4-ACTL6B
Genes (50): ACTL7A, ACTL7B, ACTL8, ACTL9, ACTN1, ACTN2, ACTN3, ACTN4, ACTR10, ACTR1A, ACTR1B, ACTR2, ACTR3, ACTR3B, ACTR3C, ACTR5, ACTR6, ACTR8, ACTRT1, ACTRT2, ACTRT3, ACVR1, ACVR1B, ACVR1C, ACVR2A, ACVR2B, ACVRL1, ACY1, ACY3, ACYP1, ACYP2, ADA, ADAD1, ADAD2, ADAM10, ADAM11, ADAM12, ADAM15, ADAM17, ADAM18, ADAM19, ADAM2, ADAM20, ADAM21, ADAM22, ADAM23, ADAM28, ADAM29, ADAM30, MAPDA

Column: jitc-12-4-s003.pdf-5-ADAM32
Genes (47): ADAM33, ADAM7, ADAM8, ADAM9, ADAMDEC1, ADAMTS1, ADAMTS10, ADAMTS12, ADAMTS13, ADAMTS14, ADAMTS15, ADAMTS16, ADAMTS17, ADAMTS18, ADAMTS19, ADAMTS2, ADAMTS20, ADAMTS3, ADAMTS4, ADAMTS5, ADAMTS6, ADAMTS7, ADAMTS8, ADAMTS9, ADAMTSL1, ADAMTSL2, ADAMTSL3, ADAMTSL4, ADAMTSL5, ADAP1, ADAP2, ADAR, ADARB1, ADARB2, ADAT1, ADAT2, ADAT3, ADCK1, ADCK2, ADCK5, ADCY1, ADCY10, ADCY2, ADCY3, ADCY4, COQ8A, COQ8B

Column: jitc-12-4-s003.pdf-6-ADCY5
Genes (51): ADCY6, ADCY7, ADCY8, ADCY9, ADCYAP1, ADCYAP1R1, ADD1, ADD2, ADD3, ADGB, ADGRA1, ADGRA2, ADGRA3, ADGRB1, ADGRB2, ADGRB3, ADGRD1, ADGRE1, ADGRE2, ADGRE3, ADGRE5, ADGRF1, ADGRF3, ADGRF4, ADGRF5, ADGRG1, ADGRG2, ADGRG3, ADGRG4, ADGRG5, ADGRG6, ADGRG7, ADGRL1, ADGRL2, ADGRL3, ADGRL4, ADGRV1, ADH1A, ADH1B, ADH1C, ADH4, ADH5, ADH6, ADH7, ADHFE1, ADI1, ADIG, ADIPOQ, ADIPOR1, ADIPOR2, ADIRF

Column: jitc-12-4-s003.pdf-7-ADK
Genes (50): ADM, ADM2, ADM5, ADNP, ADNP2, ADO, ADORA1, ADORA2A, ADORA2B, ADORA3, ADPGK, ADPRH, ADPRHL1, ADPRM, ADPRS, ADRA1A, ADRA1B, ADRA1D, ADRA2A, ADRA2B, ADRA2C, ADRB1, ADRB2, ADRB3, ADRM1, ADSL, ADSS1, ADSS2, ADTRP, AEBP1, AEBP2, AEN, AFAP1, AFAP1L1, AFAP1L2, AFF1, AFF2, AFF3, AFF4, AFG3L2, AFM, AFMID, AFP, AFTPH, AGA, AGAP1, AGAP2, GRK2, GRK3, TLE5

Column: jitc-12-4-s003.pdf-8-AGAP2-AS1
Genes (50): AGAP3, AGAP4, AGAP5, AGAP6, AGAP9, AGBL1, AGBL2, AGBL3, AGBL4, AGBL5, AGER, AGFG1, AGFG2, AGGF1, AGK, AGL, AGMAT, AGMO, AGO1, AGO2, AGO3, AGO4, AGPAT1, AGPAT2, AGPAT3, AGPAT4, AGPAT5, AGPS, AGR2, AGR3, AGRN, AGRP, AGT, AGTPBP1, AGTR1, AGTR2, AGTRAP, AGXT, AGXT2, AHCTF1, AHCY, AHCYL1, AHCYL2, AHDC1, AHI1, AHNAK, AHNAK2, AHR, AHRR, GPAT4

Column: jitc-12-4-s003.pdf-9-AHSA1
Genes (54): AHSG, AHSP, AICDA, AIDA, AIF1, AIF1L, AIFM1, AIFM2, AIFM3, AIG1, AIM2, AIMP1, AIMP2, AIP, AIPL1, AIRE, AJAP1, AJUBA, AK1, AK2, AK3, AK4, AK5, AK6, AK7, AK8, AK9, AKAP1, AKAP10, AKAP11, AKAP12, AKAP13, AKAP14, AKAP17A, AKAP3, AKAP4, AKAP5, AKAP6, AKAP7, AKAP8, AKAP8L, AKAP9, AKIP1, AKIRIN1, AKIRIN2, AKNA, AKNAD1, AKR1A1, AKR1B1, AKR1B10, AKR1B15, AKR1C1, CRYBG2, PALM2AKAP2

Column: jitc-12-4-s003.pdf-10-AKR1C2
Genes (51): AKR1C3, AKR1C4, AKR1C8, AKR1D1, AKR1E2, AKR7A2, AKR7A3, AKR7L, AKT1, AKT1S1, AKT2, AKT3, AKTIP, ALAD, ALAS1, ALAS2, ALB, ALCAM, ALDH16A1, ALDH18A1, ALDH1A1, ALDH1A2, ALDH1A3, ALDH1B1, ALDH1L1, ALDH1L2, ALDH2, ALDH3A1, ALDH3A2, ALDH3B1, ALDH3B2, ALDH4A1, ALDH5A1, ALDH6A1, ALDH7A1, ALDH8A1, ALDH9A1, ALDOA, ALDOB, ALDOC, ALG1, ALG10, ALG10B, ALG11, ALG12, ALG13, ALG14, ALG1L2, ALG2, ALG3, ALG5

Column: jitc-12-4-s003.pdf-11-ALG6
Genes (51): ALG8, ALG9, ALK, ALKBH1, ALKBH2, ALKBH3, ALKBH4, ALKBH5, ALKBH6, ALKBH7, ALKBH8, ALLC, ALMS1, ALOX12, ALOX12B, ALOX15, ALOX15B, ALOX5, ALOX5AP, ALOXE3, ALPG, ALPI, ALPK1, ALPK2, ALPK3, ALPL, ALPP, ALS2, ALS2CL, ALX1, ALX3, ALX4, ALYREF, AMACR, AMBN, AMBP, AMBRA1, AMD1, AMDHD1, AMDHD2, AMELX, AMELY, AMER1, AMER2, AMER3, AMFR, AMH, AMHR2, CATSPERT, FLACC1, JAML

Column: jitc-12-4-s003.pdf-12-AMIGO1
Genes (55): AMIGO2, AMIGO3, AMMECR1, AMMECR1L, AMN, AMN1, AMOT, AMOTL1, AMOTL2, AMPD1, AMPD2, AMPD3, AMPH, AMT, AMTN, AMY1A, AMY1B, AMY1C, AMY2A, AMY2B, AMZ1, AMZ2, ANAPC1, ANAPC10, ANAPC11, ANAPC13, ANAPC15, ANAPC16, ANAPC2, ANAPC4, ANAPC5, ANAPC7, ANG, ANGEL1, ANGEL2, ANGPT1, ANGPT2, ANGPT4, ANGPTL1, ANGPTL2, ANGPTL3, ANGPTL4, ANGPTL5, ANGPTL6, ANGPTL7, ANHX, ANK1, ANK2, ANK3, ANKAR, ANKDD1A, ANKDD1B, ANKEF1, ANKFN1, ANKFY1

Column: jitc-12-4-s003.pdf-15-ANTXR2
Genes (48): ANTXRL, ANXA1, ANXA10, ANXA11, ANXA13, ANXA2, ANXA2R, ANXA3, ANXA4, ANXA5, ANXA6, ANXA7, ANXA8, ANXA8L1, ANXA9, AOAH, AOC1, AOC2, AOC3, AOX1, AP1AR, AP1B1, AP1G1, AP1G2, AP1M1, AP1M2, AP1S1, AP1S2, AP1S3, AP2A1, AP2A2, AP2B1, AP2M1, AP2S1, AP3B1, AP3B2, AP3D1, AP3M1, AP3M2, AP3S1, AP3S2, AP4B1, AP4E1, AP4M1, AP4S1, AP5B1, AP5M1, AP5S1

Column: jitc-12-4-s003.pdf-16-AP5Z1
Genes (51): APAF1, APBA1, APBA2, APBA3, APBB1, APBB1IP, APBB2, APBB3, APC, APC2, APCDD1, APCDD1L, APCS, APEH, APELA, APEX1, APEX2, APH1A, APH1B, API5, APIP, APLF, APLN, APLNR, APLP1, APLP2, APMAP, APOA1, APOA2, APOA4, APOA5, APOB, APOBEC1, APOBEC2, APOBEC3A, APOBEC3A_B, APOBEC3B, APOBEC3C, APOBEC3D, APOBEC3F, APOBEC3G, APOBEC3H, APOBEC4, APOBR, APOC1, APOC2, APOC3, APOC4, APOD, CENPS-CORT, NAXE

Column: jitc-12-4-s003.pdf-17-APOE
Genes (52): APOF, APOH, APOL1, APOL2, APOL3, APOL4, APOL5, APOL6, APOLD1, APOM, APOO, APOOL, APP, APPBP2, APPL1, APPL2, APRT, APTX, AQP1, AQP10, AQP11, AQP12A, AQP12B, AQP2, AQP3, AQP4, AQP5, AQP6, AQP7, AQP8, AQP9, AQR, AR, ARAF, ARAP1, ARAP2, ARAP3, ARC, ARCN1, AREG, AREL1, ARF1, ARF3, ARF4, ARF5, ARF6, ARFGAP1, ARFGAP2, ARFGAP3, ARFGEF1, ARFGEF2, COA8

Column: jitc-12-4-s003.pdf-18-ARFGEF3
Genes (50): ARFIP1, ARFIP2, ARFRP1, ARG1, ARG2, ARGLU1, ARHGAP1, ARHGAP10, ARHGAP11A, ARHGAP11B, ARHGAP12, ARHGAP15, ARHGAP17, ARHGAP18, ARHGAP19, ARHGAP20, ARHGAP21, ARHGAP22, ARHGAP23, ARHGAP24, ARHGAP25, ARHGAP26, ARHGAP27, ARHGAP28, ARHGAP29, ARHGAP30, ARHGAP31, ARHGAP32, ARHGAP33, ARHGAP35, ARHGAP36, ARHGAP39, ARHGAP4, ARHGAP40, ARHGAP42, ARHGAP44, ARHGAP5, ARHGAP6, ARHGAP8, ARHGAP9, ARHGDIA, ARHGDIB, ARHGDIG, ARHGEF1, ARHGEF10, ARHGEF10L, ARHGEF11, ARHGEF12, ARHGEF15, ARHGEF16

Column: jitc-12-4-s003.pdf-19-ARHGEF17
Genes (48): ARHGEF18, ARHGEF19, ARHGEF2, ARHGEF25, ARHGEF26, ARHGEF28, ARHGEF3, ARHGEF33, ARHGEF35, ARHGEF37, ARHGEF38, ARHGEF39, ARHGEF4, ARHGEF40, ARHGEF5, ARHGEF6, ARHGEF7, ARHGEF9, ARID1A, ARID1B, ARID2, ARID3A, ARID3B, ARID3C, ARID4A, ARID4B, ARID5A, ARID5B, ARIH1, ARIH2, ARL1, ARL10, ARL11, ARL13A, ARL13B, ARL14, ARL14EP, ARL14EPL, ARL15, ARL16, ARL17A, ARL17B, ARL2, ARL2BP, ARL3, ARL4A, ARL4C, ARL4D

Column: jitc-12-4-s003.pdf-21-ARSA
Genes (53): ARSB, ARSD, ARSF, ARSG, ARSH, ARSI, ARSJ, ARSK, ARSL, ART1, ART3, ART4, ART5, ARTN, ARV1, ARVCF, ARX, AS3MT, ASAH1, ASAH2, ASAH2B, ASAP1, ASAP2, ASAP3, ASB1, ASB10, ASB11, ASB12, ASB13, ASB14, ASB15, ASB16, ASB17, ASB18, ASB2, ASB3, ASB4, ASB5, ASB6, ASB7, ASB8, ASB9, ASCC1, ASCC2, ASCC3, ASCL1, ASCL2, ASCL3, ASCL4, ASCL5, ASF1A, ASF1B, ASGR1

Column: jitc-12-4-s003.pdf-22-ASGR2
Genes (53): ASH1L, ASH2L, ASIC1, ASIC2, ASIC3, ASIC4, ASIC5, ASIP, ASL, ASMT, ASMTL, ASNS, ASNSD1, ASPA, ASPDH, ASPG, ASPH, ASPHD1, ASPHD2, ASPM, ASPN, ASPRV1, ASPSCR1, ASRGL1, ASS1, ASTE1, ASTL, ASTN1, ASTN2, ASXL1, ASXL2, ASXL3, ASZ1, ATAD1, ATAD2, ATAD2B, ATAD3A, ATAD3B, ATAD3C, ATAD5, ATAT1, ATCAY, ATE1, ATF1, ATF2, ATF3, ATF4, ATF5, ATF6, ATF6B, ATF7, GET3, INTS13

Column: jitc-12-4-s003.pdf-23-ATF7IP
Genes (52): ATF7IP2, ATG10, ATG101, ATG12, ATG13, ATG14, ATG16L1, ATG16L2, ATG2A, ATG2B, ATG3, ATG4A, ATG4B, ATG4C, ATG4D, ATG5, ATG7, ATG9A, ATG9B, ATIC, ATL1, ATL2, ATL3, ATM, ATMIN, ATN1, ATOH1, ATOH7, ATOH8, ATOX1, ATP10A, ATP10B, ATP10D, ATP11A, ATP11B, ATP11C, ATP12A, ATP13A1, ATP13A2, ATP13A3, ATP13A4, ATP13A5, ATP1A1, ATP1A2, ATP1A3, ATP1A4, ATP1B1, ATP1B2, ATP1B3, ATP1B4, ATP2A1, PGGHG

Column: jitc-12-4-s003.pdf-24-ATP2A1-AS1
Genes (51): ATP2A2, ATP2A3, ATP2B1, ATP2B2, ATP2B3, ATP2B4, ATP2C1, ATP2C2, ATP4A, ATP4B, ATP5F1A, ATP5F1B, ATP5F1C, ATP5F1D, ATP5F1E, ATP5MC1, ATP5MC2, ATP5MC3, ATP5ME, ATP5MF, ATP5MF-PTCD1, ATP5MG, ATP5MGL, ATP5PB, ATP5PD, ATP5PF, ATP5PO, ATP6AP1, ATP6AP2, ATP6V0A1, ATP6V0A2, ATP6V0A4, ATP6V0B, ATP6V0C, ATP6V0D1, ATP6V0D2, ATP6V0E1, ATP6V0E2, ATP6V1A, ATP6V1B1, ATP6V1B2, ATP6V1C1, ATP6V1C2, ATP6V1D, ATP6V1E1, ATP6V1E2, ATP6V1F, ATP6V1G1, ATP6V1G2, DMAC2, DMAC2L

Column: jitc-12-4-s003.pdf-26-AXL
Genes (48): AZGP1, AZI2, AZIN1, AZIN2, AZU1, B2M, B3GALNT1, B3GALNT2, B3GALT1, B3GALT2, B3GALT4, B3GALT5, B3GALT6, B3GAT1, B3GAT2, B3GAT3, B3GLCT, B3GNT2, B3GNT3, B3GNT4, B3GNT5, B3GNT6, B3GNT7, B3GNT8, B3GNT9, B4GALNT1, B4GALNT2, B4GALNT3, B4GALNT4, B4GALT1, B4GALT2, B4GALT3, B4GALT4, B4GALT5, B4GALT6, B4GALT7, B4GAT1, B9D1, B9D2, BAALC, BAAT, BABAM1, BACE1, BACE2, BACH1, BACH2, BAD, QTGAL

Column: jitc-12-4-s003.pdf-27-BAG1
Genes (53): BAG2, BAG3, BAG4, BAG5, BAG6, BAGE, BAGE3, BAGE4, BAGE5, BAHCC1, BAHD1, BAIAP2, BAIAP2L1, BAIAP2L2, BAIAP3, BAK1, BAMBI, BANF1, BANF2, BANK1, BANP, BAP1, BARD1, BARHL1, BARHL2, BARX1, BARX2, BASP1, BATF, BATF2, BATF3, BAX, BAZ1A, BAZ1B, BAZ2A, BAZ2B, BBC3, BBIP1, BBOX1, BBS1, BBS10, BBS12, BBS2, BBS4, BBS5, BBS7, BBS9, BBX, BCAM, BCAN, BCAP29, BCAP31, BCAR1

Column: jitc-12-4-s003.pdf-28-BCAR3
Genes (50): BCAS1, BCAS2, BCAS3, BCAS4, BCAT1, BCAT2, BCCIP, BCDIN3D, BCHE, BCKDHA, BCKDHB, BCKDK, BCL10, BCL11A, BCL11B, BCL2, BCL2A1, BCL2L1, BCL2L10, BCL2L11, BCL2L12, BCL2L13, BCL2L14, BCL2L15, BCL2L2, BCL2L2-PABPN1, BCL3, BCL6, BCL6B, BCL7A, BCL7B, BCL7C, BCL9, BCL9L, BCLAF1, BCO1, BCO2, BCOR, BCORL1, BCR, BCS1L, BDH1, BDH2, BDKRB1, BDKRB2, BDNF, BDP1, BEAN1, BECN1, DCAF5

Column: jitc-12-4-s003.pdf-29-BECN2
Genes (49): BEGAIN, BEND2, BEND3, BEND4, BEND5, BEND6, BEND7, BEST1, BEST2, BEST3, BEST4, BET1, BET1L, BEX1, BEX2, BEX4, BEX5, BFAR, BFSP1, BFSP2, BGLAP, BGN, BHLHA15, BHLHA9, BHLHE22, BHLHE23, BHLHE40, BHLHE41, BHMT, BHMT2, BICC1, BICD1, BICD2, BID, BIK, BIN1, BIN2, BIN3, BIRC2, BIRC3, BIRC5, BIRC6, BIRC7, BIVM, BIVM-ERCC5, BLACAT1, BLCAP, GPRASP3, MEIOSIN

Column: jitc-12-4-s003.pdf-31-BOLA1
Genes (48): BABAM2, BOLA2, BOLA3, BOLL, BOP1, BORA, BPGM, BPHL, BPI, BPIFA1, BPIFA2, BPIFA3, BPIFB1, BPIFB2, BPIFB3, BPIFB4, BPIFB6, BPIFC, BPNT1, BPTF, BPY2B, BRAF, BRAP, BRAT1, BRCA1, BRCA2, BRCC3, BRD1, BRD2, BRD3, BRD4, BRD7, BRD8, BRD9, BRDT, BRF1, BRF2, BRI3, BRI3BP, BRICD5, BRINP1, BRINP2, BRINP3, BRIP1, BRIX1, BRK1, BRMS1, BRMS1L

Column: jitc-12-4-s003.pdf-32-BROX
Genes (51): ABTB3, BRPF1, BRPF3, BRS3, BRSK1, BRSK2, BRWD1, BRWD3, BSCL2, BSDC1, BSG, BSN, BSND, BSPH1, BSPRY, BST1, BST2, BSX, BTAF1, BTBD1, BTBD10, BTBD16, BTBD17, BTBD18, BTBD19, BTBD2, BTBD3, BTBD6, BTBD7, BTBD8, BTBD9, BTC, BTD, BTF3, BTF3L4, BTG1, BTG2, BTG3, BTG4, BTK, BTLA, BTN1A1, BTN2A1, BTN2A2, BTN3A1, BTN3A2, BTN3A3, BTNL2, BTNL3, BTNL8, BTNL9

Column: jitc-12-4-s003.pdf-33-BTRC
Genes (42): ARMH3, BORCS7, BUB1, BUB1B, BUB3, BUD13, BUD31, BYSL, BZW1, BZW2, C10orf105, C10orf120, C10orf53, C10orf62, C10orf67, C10orf71, C10orf88, C10orf90, C10orf95, C11orf16, C11orf21, C11orf24, C11orf42, C11orf52, CABCOCO1, CC2D2B, CFAP68, CSTPP1, DEPP1, EMSY, FAM241B, GPR15LG, LCOR, LRMDA, NEBL, POPDC1, POU2AF2, SELENOH, SPMIP5, TMEM273, TSPOAP1, VSIR

Column: jitc-12-4-s003.pdf-34-C11orf54
Genes (51): ATP5MJ, C11orf58, C11orf65, C11orf68, C11orf71, C11orf86, C11orf87, C11orf91, C11orf96, C11orf97, C11orf98, C12orf42, C12orf43, C12orf56, C12orf57, C12orf60, C12orf71, C12orf75, C12orf76, C14orf119, C14orf132, C14orf180, CCDC198, CFAP300, DGLUCY, ERG28, FERRY3, FREY1, GON7, HIKESHI, HOATZ, IFTAP, JHY, KICS2, LYLDT1, MAJIN, MTRFR, MYG1, NKAPD1, NOPCHAP1, PLEKHG7, REDIC1, RIOX1, RLIG1, RTRAF, SPINDOC, SPRING1, TOP6BL, UQCC6, ZC3H11D, ZFTA

Column: jitc-12-4-s003.pdf-35-C14orf28
Genes (49): ARMH4, ARPIN-AP3S2, BACC1, BMERB1, C14orf39, C14orf93, C15orf40, C15orf61, C15orf62, C16orf46, C16orf54, C16orf78, C16orf82, C16orf86, C16orf89, C16orf90, C16orf95, C16orf96, C17orf100, C17orf107, CCDC32, CCDC9B, CDIN1, CFAP119, CFAP161, CFAP97D1, CLBA1, CLMB, COXFA4L3, DNAAF8, FIMP1, HAPSTR1, HDIP1, INSYN1, MEIOC, METTL26, MOSMO, PHAF1, PIERCE2, PRMT2IP, RUSF1, SEPTIN4, TEDC1, TEDC2, TERB2, TMEM266, UQCC4, VPS35L, ZFHX3

Column: jitc-12-4-s003.pdf-36-C17orf50
Genes (51): ACTMAP, AKAIN1, ANGPTL8, ARK2N, BORCS6, BRME1, C17orf58, C17orf67, C17orf75, C17orf78, C18orf21, C18orf32, C18orf54, C18orf63, C19orf12, C19orf18, C19orf25, C19orf33, C19orf38, C19orf44, C19orf47, C19orf53, C19orf67, C19orf73, C19orf81, C19orf84, C1D, C1GALT1, CBARP, CHCT1, CYBC1, EPOP, FAM174C, HROB, IL40, LIAT1, MICOS13, MTNAP1, NCBP3, NDUFAF8, PEAK3, REX1BD, RMC1, SAXO5, SHFL, SPEM2, SPMAP1, TEKTIP1, TIMM29, TRIR, ZSWIM9

Column: jitc-12-4-s003.pdf-38-C1orf198
Genes (45): ADISSP, ARMH1, C1orf21, C1orf210, C1orf216, C1orf226, C1orf35, C1orf50, C1orf52, C1orf53, C1orf54, C1orf56, C1orf74, C1orf87, C1orf94, C2, C20orf141, C20orf144, C20orf173, C20orf202, C20orf203, C20orf96, C21orf140, C21orf58, C21orf91, C22orf15, C22orf23, C22orf31, CFAP298, CFAP410, CIMIP1, DNAAF9, EPCIP, FNDC10, FNDC11, GATD3, KPLCE, LTAP1, ODR4, RAB5IF, RTL10, SHLD1, SRARP, STUM, TEX46

Column: jitc-12-4-s003.pdf-39-C22orf34
Genes (48): AKAP19, C22orf39, C22orf42, C2CD2, C2CD2L, C2CD3, C2CD4A, C2CD4B, C2CD4C, C2CD4D, C2CD5, C2orf15, C2orf42, C2orf66, C2orf68, C2orf69, C2orf72, C2orf76, C2orf78, C2orf80, C2orf81, C3, C3AR1, C3orf18, C3orf22, C3orf38, C3orf49, C3orf52, CEP15, CIMIP2C, CIMIP5, CIMIP6, DEMA1, ECRG4, FAM194C, MAB21L4, MISO1, PCARE, PRR23E, RMP64, RRM2, SNORC, SPATA31H1, STPG4, TEX44, TEX55, TSLIG2, WDCP

Column: jitc-12-4-s003.pdf-40-C3orf58
Genes (46): ABHD18, ARLN, C3orf62, C3orf70, C3orf80, C4A, C4B, C4BPA, C4BPB, C4B_2, C4orf17, C4orf33, C4orf36, C4orf46, C4orf51, C5, C5AR1, C5AR2, C5orf15, C5orf22, C5orf24, C5orf34, C5orf46, C5orf47, C5orf52, C5orf58, C5orf63, C6, CFAP20DC, CFAP299, CFAP90, CFAP96, CIMIP7, CPLANE1, FAM241A, HPF1, MACIR, MRNIP, NICOL1, ODAPH, PGCKA1, RIMOC1, SMIM29, SPMIP2, TMEM267, TSBP1

Column: jitc-12-4-s003.pdf-41-C6orf106
Genes (42): ARMH2, BNIP5, C6orf118, C6orf120, C6orf132, C6orf136, C6orf141, C6orf15, C6orf163, C6orf47, C6orf52, C6orf58, C6orf62, C6orf89, C7, C7orf25, C7orf33, C7orf57, C8A, C8B, C8G, C8orf33, C8orf34, CFAP206, CFAP418, CHLSN, CYREN, FMC1-LUC7L2, INTS15, MPIG6B, MTRES1, PEX39, PPDPFL, SAMTOR, SEM1, SOFU1, SPACDR, SPMIP4, SPMIP7, STMP1, TEX47, TRAPPC14

Column: jitc-12-4-s003.pdf-42-C8orf4
Genes (42): AJM1, AOPEP, BBLN, C8orf44-SGK3, C8orf48, C8orf58, C8orf74, C8orf76, C8orf82, C8orf88, C8orf89, C9, C9orf152, C9orf153, C9orf40, C9orf43, C9orf50, C9orf57, C9orf72, C9orf78, C9orf85, CA1, CARD19, CARNMT1, CFAP157, CFAP77, CFAP95, PAXX, PIERCE1, QNG1, RBIS, S1PR3, SHOC1, SPACA9, SPATA31G1, SPMIP6, SPOUT1, STPG3, TMEM250, TMEM268, TRMO, VXN

Column: jitc-12-4-s003.pdf-43-CA10
Genes (48): CA11, CA12, CA13, CA14, CA2, CA3, CA4, CA5A, CA5B, CA6, CA7, CA8, CA9, CAAP1, CAB39, CAB39L, CABIN1, CABLES1, CABLES2, CABP1, CABP2, CABP4, CABP5, CABP7, CABS1, CABYR, CACFD1, CACHD1, CACNA1A, CACNA1B, CACNA1C, CACNA1D, CACNA1E, CACNA1F, CACNA1G, CACNA1H, CACNA1I, CACNA1S, CACNA2D1, CACNA2D2, CACNA2D3, CACNA2D4, CACNB1, CACNB2, CACNB3, CACNB4, CACNG1, CACNG2

Column: jitc-12-4-s003.pdf-44-CACNG3
Genes (52): CACNG4, CACNG5, CACNG6, CACNG7, CACNG8, CACTIN, CACUL1, CACYBP, CAD, CADM1, CADM2, CADM3, CADM4, CADPS, CADPS2, CAGE1, CALB1, CALB2, CALCA, CALCB, CALCOCO1, CALCOCO2, CALCR, CALCRL, CALD1, CALHM1, CALHM2, CALHM3, CALM1, CALM2, CALM3, CALML3, CALML4, CALML5, CALML6, CALN1, CALR, CALR3, CALU, CALY, CAMK1, CAMK1D, CAMK1G, CAMK2A, CAMK2B, CAMK2D, CAMK2G, CAMK2N1, CAMK2N2, CAMK4, CAMKK1, CAMKK2

Column: jitc-12-4-s003.pdf-45-CAMKMT
Genes (53): CAMKV, CAMLG, CAMP, CAMSAP1, CAMSAP2, CAMSAP3, CAMTA1, CAMTA2, CAND1, CAND2, CANT1, CANX, CAP1, CAP2, CAPG, CAPN1, CAPN10, CAPN11, CAPN12, CAPN13, CAPN14, CAPN15, CAPN2, CAPN3, CAPN5, CAPN6, CAPN7, CAPN8, CAPN9, CAPNS1, CAPNS2, CAPRIN1, CAPRIN2, CAPS, CAPS2, CAPSL, CAPZA1, CAPZA2, CAPZA3, CAPZB, CARD10, CARD11, CARD14, CARD16, CARD18, CARD6, CARD8, CARD9, CARF, CARHSP1, CARM1, CARNS1, NAXD

Column: jitc-12-4-s003.pdf-46-CARS
Genes (39): CARS2, CARTPT, CASC3, CASD1, CASK, CASKIN1, CASKIN2, CASP1, CASP10, CASP12, CASP14, CASP2, CASP3, CASP4, CASP5, CASP6, CASP7, CASP8, CASP8AP2, CASP9, CASQ1, CASQ2, CASR, CASS4, CAST, CASZ1, CAT, CATIP, CATSPER1, CATSPER2, CATSPER3, CATSPER4, CATSPERB, CATSPERD, CATSPERG, CAV1, DNAI7, GOLM2, KNL1

Column: jitc-12-4-s003.pdf-47-CAV2
Genes (52): CAV3, CBFA2T2, CBFA2T3, CBFB, CBL, CBLB, CBLC, CBLL1, CBLN1, CBLN2, CBLN3, CBLN4, CBR1, CBR3, CBR4, CBS, CBX1, CBX2, CBX3, CBX4, CBX5, CBX6, CBX7, CBX8, CBY1, CBY3, CC2D1A, CC2D1B, CC2D2A, CC2D2B, CCAR1, CCAR2, CCBE1, CCDC102A, CCDC102B, CCDC106, CCDC107, CCDC110, CCDC112, CFAP263, CFAP65, DNAAF19, KYAT1, KYAT3, MCUB, ODAD1, SGF29, TEKTL1, ZNG1A, ZNG1B, ZNG1E, ZNG1F

Column: jitc-12-4-s003.pdf-49-CCDC177
Genes (54): BICDL1, BICDL2, CCDC178, CCDC179, CCDC18, CCDC180, CCDC181, CCDC182, CCDC183, CCDC184, CCDC185, CCDC186, CCDC22, CCDC24, CCDC25, CCDC27, CCDC28A, CCDC28B, CCDC3, CCDC30, CCDC33, CCDC34, CCDC38, CCDC39, CCDC40, CCDC42, CCDC43, CCDC47, CCDC50, CCDC51, CCDC54, CCDC57, CCDC59, CCDC6, CCDC60, CCDC61, CCDC62, CCDC63, CCDC66, CCDC68, CCDC69, CCDC7, CCDC70, CCDC71, CCDC71L, CCDC73, CCDC74A, CFAP100, CFAP73, DEUP1, DRC2, IHO1, MIX23, WASHC3

Column: jitc-12-4-s003.pdf-50-CCDC74B
Genes (55): CCDC77, CCDC78, CCDC8, CCDC80, CCDC81, CCDC82, CCDC83, CCDC85A, CCDC85B, CCDC85C, CCDC86, CCDC87, CCDC88A, CCDC88B, CCDC88C, CCDC89, CCDC9, CCDC90B, CCDC91, CCDC92, CCDC93, CCDC97, CCER1, CCER2, CCHCR1, CCIN, CCK, CCKAR, CCKBR, CCL1, CCL11, CCL13, CCL14, CCL15, CCL16, CCL17, CCL18, CCL19, CCL2, CCL20, CCL21, CCL22, CCL23, CCL24, CCL25, CCL26, CCL27, CCL28, CCL3, CCL3L1, CCL3L3, CENATAC, CFAP184, TERB1, YJU2

Column: jitc-12-4-s003.pdf-51-CCL4
Genes (54): CCL4L1, CCL4L2, CCL5, CCL7, CCL8, CCM2, CCM2L, CCNA1, CCNA2, CCNB1, CCNB1IP1, CCNB2, CCNB3, CCNC, CCND1, CCND2, CCND3, CCNDBP1, CCNE1, CCNE2, CCNF, CCNG1, CCNG2, CCNH, CCNI, CCNI2, CCNJ, CCNJL, CCNK, CCNL1, CCNL2, CCNO, CCNT1, CCNT2, CCNY, CCNYL1, CCP110, CCPG1, CCR1, CCR10, CCR2, CCR3, CCR4, CCR5, CCR6, CCR7, CCR8, CCR9, CCRL2, CCS, CCSAP, CCSER1, CCSER2, CCT2

Column: jitc-12-4-s003.pdf-52-CCT3
Genes (54): CCT4, CCT5, CCT6A, CCT6B, CCT7, CCT8, CCT8L2, CCZ1, CCZ1B, CD101, CD109, CD14, CD151, CD160, CD163, CD163L1, CD164, CD164L2, CD177, CD180, CD19, CD1A, CD1B, CD1C, CD1D, CD1E, CD2, CD200, CD200R1, CD200R1L, CD207, CD209, CD22, CD226, CD24, CD244, CD247, CD248, CD27, CD274, CD276, CD28, CD2AP, CD2BP2, CD300A, CD300C, CD300E, CD300LB, CD300LD, CD300LF, CD300LG, CD302, CD320, CD33

Column: jitc-12-4-s003.pdf-53-CD34
Genes (55): CD36, CD37, CD38, CD3D, CD3E, CD3G, CD4, CD40, CD40LG, CD44, CD46, CD47, CD48, CD5, CD52, CD53, CD55, CD58, CD59, CD5L, CD6, CD63, CD68, CD69, CD7, CD70, CD72, CD74, CD79A, CD79B, CD80, CD81, CD82, CD83, CD84, CD86, CD8A, CD8B, CD9, CD93, CD96, CD99, CD99L2, CDA, CDADC1, CDAN1, CDC123, CDC14A, CDC14B, CDC14C, CDC16, CDC20, CDC20B, CDC23, POLR1G

Column: jitc-12-4-s003.pdf-54-CDC25A
Genes (55): CDC25B, CDC25C, CDC26, CDC27, CDC34, CDC37, CDC37L1, CDC40, CDC42, CDC42BPA, CDC42BPB, CDC42BPG, CDC42EP1, CDC42EP2, CDC42EP3, CDC42EP4, CDC42EP5, CDC42SE1, CDC42SE2, CDC45, CDC5L, CDC6, CDC7, CDC73, CDCA2, CDCA3, CDCA4, CDCA5, CDCA7, CDCA7L, CDCA8, CDCP1, CDCP2, CDH1, CDH10, CDH11, CDH12, CDH13, CDH15, CDH16, CDH17, CDH18, CDH19, CDH2, CDH20, CDH22, CDH23, CDH24, CDH26, CDH3, CDH4, CDH5, CDH6, CDH7, CDH8

Column: jitc-12-4-s003.pdf-55-CDH9
Genes (54): CDHR1, CDHR2, CDHR3, CDHR4, CDHR5, CDIP1, CDIPT, CDK1, CDK10, CDK11A, CDK11B, CDK12, CDK13, CDK14, CDK15, CDK16, CDK17, CDK18, CDK19, CDK2, CDK20, CDK2AP1, CDK2AP2, CDK3, CDK4, CDK5, CDK5R1, CDK5R2, CDK5RAP1, CDK5RAP2, CDK5RAP3, CDK6, CDK7, CDK8, CDK9, CDKAL1, CDKL1, CDKL2, CDKL3, CDKL4, CDKL5, CDKN1A, CDKN1B, CDKN1C, CDKN2A, CDKN2AIP, CDKN2B, CDKN2C, CDKN2D, CDKN3, CDNF, CDO1, CDON, XTBD1

Column: jitc-12-4-s003.pdf-56-CDPF1
Genes (46): ADA2, CDR2, CDR2L, CDRT15, CDRT15L2, CDRT4, CDS1, CDS2, CDSN, CDT1, CDV3, CDX1, CDX2, CDX4, CDY1, CDY1B, CDY2A, CDY2B, CDYL, CDYL2, CEACAM1, CEACAM16, CEACAM18, CEACAM19, CEACAM20, CEACAM21, CEACAM3, CEACAM4, CEACAM5, CEACAM6, CEACAM7, CEACAM8, CEBPA, CEBPB, CEBPD, CEBPE, CEBPG, CEBPZ, CEBPZOS, CECR2, CEL, CELA1, CELA2A, FBXW10B, HDHD5, TMEM121B

Column: jitc-12-4-s003.pdf-57-CELA2B
Genes (50): CELA3A, CELA3B, CELF1, CELF2, CELF3, CELF4, CELF5, CELF6, CELSR1, CELSR2, CELSR3, CEMIP, CEMP1, CEND1, CENPA, CENPB, CENPC, CENPE, CENPF, CENPH, CENPI, CENPK, CENPL, CENPM, CENPN, CENPO, CENPP, CENPQ, CENPT, CENPU, CENPV, CENPVL1, CENPVL2, CENPW, CEP104, CEP112, CEP120, CEP126, CEP128, CEP131, CEP135, CEP152, CEP162, CEP164, CEP170, CEP170B, CEP19, CEP192, CEP250, CPAP

Column: jitc-12-4-s003.pdf-58-CEP290
Genes (49): CEP295, CEP295NL, CEP350, CEP41, CEP44, CEP55, CEP57, CEP57L1, CEP63, CEP68, CEP70, CEP72, CEP76, CEP78, CEP83, CEP85, CEP85L, CEP89, CEP95, CEP97, CEPT1, CER1, CERCAM, CERK, CERKL, CERS1, CERS2, CERS3, CERS4, CERS5, CERS6, CES1, CES2, CES3, CES4A, CES5A, CETN1, CETN2, CETN3, CETP, CFAP126, CFAP20, CFAP221, CFAP36, CFAP43, CFAP44, CFAP45, CFAP46, CFAP47

Column: jitc-12-4-s003.pdf-59-CFAP52
Genes (51): CFAP53, CFAP54, CFAP57, CFAP58, CFAP61, CFAP69, CFAP70, CFAP74, CFAP97, CFAP99, CFB, CFC1, CFC1B, CFD, CFDP1, CFH, CFHR1, CFHR2, CFHR3, CFHR4, CFHR5, CFI, CFL1, CFL2, CFLAR, CFP, CFTR, CGA, CGB1, CGB2, CGB5, CGB7, CGB8, CGGBP1, CGN, CGNL1, CGREF1, CGRRF1, CH25H, CHAC1, CHAC2, CHAD, CHADL, CHAF1A, CHAF1B, CHAMP1, CHAT, CHCHD1, CHCHD10, CHCHD2, NPY4R2

Column: jitc-12-4-s003.pdf-60-CHCHD3
Genes (50): CHCHD4, CHCHD5, CHCHD6, CHCHD7, CHD1, CHD1L, CHD2, CHD3, CHD4, CHD5, CHD6, CHD7, CHD8, CHD9, CHDH, CHEK1, CHEK2, CHERP, CHFR, CHGA, CHGB, CHI3L1, CHI3L2, CHIA, CHIC1, CHIC2, CHID1, CHIT1, CHKA, CHKB, CHL1, CHM, CHML, CHMP1A, CHMP1B, CHMP2A, CHMP2B, CHMP3, CHMP4A, CHMP4B, CHMP4C, CHMP5, CHMP6, CHMP7, CHN1, CHN2, CHODL, CHORDC1, CHP1, CHP2

Column: jitc-12-4-s003.pdf-61-CHPF
Genes (55): CHPF2, CHPT1, CHRAC1, CHRD, CHRDL1, CHRDL2, CHRFAM7A, CHRM1, CHRM2, CHRM3, CHRM4, CHRM5, CHRNA1, CHRNA10, CHRNA2, CHRNA3, CHRNA4, CHRNA5, CHRNA6, CHRNA7, CHRNA9, CHRNB1, CHRNB2, CHRNB3, CHRNB4, CHRND, CHRNE, CHRNG, CHST1, CHST10, CHST11, CHST12, CHST13, CHST14, CHST15, CHST2, CHST3, CHST4, CHST5, CHST6, CHST7, CHST8, CHST9, CHSY1, CHSY3, CHTF18, CHTF8, CHTOP, CHUK, CHURC1, CHURC1-FNTB, CIAO1, CIAPIN1, CIART, CIB1

Column: jitc-12-4-s003.pdf-62-CIB2
Genes (52): CIB3, CIB4, CIC, CIDEA, CIDEB, CIDEC, CIITA, CILP, CILP2, CINP, CIPC, CIRBP, CIRSR, CISD1, CISD2, CISD3, CISH, CIT, CITED1, CITED2, CITED4, CIZ1, CKAP2, CKAP2L, CKAP4, CKAP5, CKB, CKLF, CKLF-CMTM1, CKM, CKMT1A, CKMT1B, CKMT2, CKS1B, CKS2, CLASP1, CLASP2, CLASRP, CLC, CLCA1, CLCA2, CLCA4, CLCC1, CLCF1, CLCN1, CLCN2, CLCN3, CLCN4, CLCN5, CLCN6, CLCN7, UTP4

Column: jitc-12-4-s003.pdf-63-CLCNKA
Genes (55): CLCNKB, CLDN1, CLDN10, CLDN11, CLDN12, CLDN14, CLDN15, CLDN16, CLDN17, CLDN18, CLDN19, CLDN2, CLDN20, CLDN22, CLDN23, CLDN24, CLDN25, CLDN3, CLDN34, CLDN4, CLDN5, CLDN6, CLDN7, CLDN8, CLDN9, CLDND1, CLDND2, CLEC10A, CLEC11A, CLEC12A, CLEC12B, CLEC14A, CLEC16A, CLEC17A, CLEC18A, CLEC18B, CLEC18C, CLEC19A, CLEC1A, CLEC1B, CLEC2A, CLEC2B, CLEC2D, CLEC2L, CLEC3A, CLEC3B, CLEC4A, CLEC4C, CLEC4D, CLEC4E, CLEC4F, CLEC4G, CLEC4M, CLEC5A, CLEC6A

Column: jitc-12-4-s003.pdf-64-CLEC7A
Genes (50): CLEC9A, CLGN, CLHC1, CLIC1, CLIC2, CLIC3, CLIC4, CLIC5, CLIC6, CLINT1, CLIP1, CLIP2, CLIP3, CLIP4, CLK1, CLK2, CLK3, CLK4, CLMN, CLMP, CLN3, CLN5, CLN6, CLN8, CLNK, CLNS1A, CLOCK, CLP1, CLPB, CLPP, CLPS, CLPSL1, CLPSL2, CLPTM1, CLPTM1L, CLPX, CLRN1, CLRN2, CLRN3, CLSPN, CLSTN1, CLSTN2, CLSTN3, CLTA, CLTB, CLTC, CLTCL1, CLU, CLUH, IFT38

Column: jitc-12-4-s003.pdf-65-CLUHP3
Genes (54): CLUL1, CLVS1, CLVS2, CLYBL, CMA1, CMAS, CMBL, CMC1, CMC2, CMC4, CMIP, CMKLR1, CMPK1, CMPK2, CMSS1, CMTM1, CMTM2, CMTM3, CMTM4, CMTM5, CMTM6, CMTM7, CMTM8, CMTR1, CMTR2, CMYA5, CNBD1, CNBD2, CNBP, CNDP1, CNDP2, CNEP1R1, CNFN, CNGA1, CNGA2, CNGA3, CNGA4, CNGB1, CNGB3, CNIH1, CNIH2, CNIH3, CNIH4, CNKSR1, CNKSR2, CNKSR3, CNN1, CNN2, CNN3, CNNM1, CNNM2, CNNM3, CNNM4, CNOT1

Column: jitc-12-4-s003.pdf-66-CNOT10
Genes (53): CCNP, CNOT11, CNOT2, CNOT3, CNOT4, CNOT6, CNOT6L, CNOT7, CNOT8, CNP, CNPPD1, CNPY1, CNPY2, CNPY3, CNPY4, CNR1, CNR2, CNRIP1, CNST, CNTD1, CNTF, CNTFR, CNTLN, CNTN1, CNTN2, CNTN3, CNTN4, CNTN5, CNTN6, CNTNAP1, CNTNAP2, CNTNAP3, CNTNAP3B, CNTNAP4, CNTNAP5, CNTRL, CNTROB, COA1, COA3, COA4, COA5, COA6, COA7, COASY, COBL, COBLL1, COCH, COG1, COG2, COG3, COG4, COG5, COG6

Column: jitc-12-4-s003.pdf-67-COG7
Genes (51): CERT1, COG8, COIL, COL10A1, COL11A1, COL11A2, COL12A1, COL13A1, COL14A1, COL15A1, COL16A1, COL17A1, COL18A1, COL19A1, COL1A1, COL1A2, COL20A1, COL21A1, COL22A1, COL23A1, COL24A1, COL25A1, COL26A1, COL27A1, COL28A1, COL2A1, COL3A1, COL4A1, COL4A2, COL4A3, COL4A4, COL4A5, COL4A6, COL5A1, COL5A2, COL5A3, COL6A1, COL6A2, COL6A3, COL6A5, COL6A6, COL7A1, COL8A1, COL8A2, COL9A1, COL9A2, COL9A3, COLEC10, COLEC11, COLEC12, POU2AF3

Column: jitc-12-4-s003.pdf-68-COLGALT1
Genes (56): COLGALT2, COLQ, COMMD1, COMMD10, COMMD2, COMMD3, COMMD3-BMI1, COMMD4, COMMD5, COMMD6, COMMD7, COMMD8, COMMD9, COMP, COMT, COMTD1, COPA, COPB1, COPB2, COPE, COPG1, COPG2, COPRS, COPS2, COPS3, COPS4, COPS5, COPS6, COPS7A, COPS7B, COPS8, COPZ1, COPZ2, COQ10A, COQ10B, COQ2, COQ3, COQ4, COQ5, COQ6, COQ7, COQ9, CORIN, CORO1A, CORO1B, CORO1C, CORO2A, CORO2B, CORO6, CORO7, CORO7-PAM16, CORT, COTL1, COX10, COX11, COX14

Column: jitc-12-4-s003.pdf-69-COX15
Genes (54): COX16, COX17, COX18, COX19, COX20, COX4I1, COX4I2, COX5A, COX5B, COX6A1, COX6A2, COX6B1, COX6B2, COX6C, COX7A1, COX7A2, COX7A2L, COX7B, COX7B2, COX7C, COX8A, COX8C, CP, CPA1, CPA2, CPA3, CPA4, CPA5, CPA6, CPAMD8, CPB1, CPB2, CPD, CPE, CPEB1, CPEB2, CPEB3, CPEB4, CPED1, CPLX1, CPLX2, CPLX3, CPLX4, CPM, CPN1, CPN2, CPNE1, CPNE2, CPNE3, CPNE4, CPNE5, CPNE6, CPNE7, CPNE8

Column: jitc-12-4-s003.pdf-70-CPNE9
Genes (53): CPO, CPOX, CPPED1, CPQ, CPS1, CPSF1, CPSF2, CPSF3, CPSF4, CPSF4L, CPSF6, CPSF7, CPT1A, CPT1B, CPT1C, CPT2, CPTP, CPVL, CPXCR1, CPXM1, CPXM2, CPZ, CR1, CR1L, CR2, CRABP1, CRABP2, CRACR2A, CRACR2B, CRADD, CRAMP1, CRAT, CRB1, CRB2, CRB3, CRBN, CRCP, CRCT1, CREB1, CREB3, CREB3L1, CREB3L2, CREB3L3, CREB3L4, CREB5, CREBBP, CREBL2, CREBRF, CREBZF, CREG1, CREG2, CRELD1, INTS11

Column: jitc-12-4-s003.pdf-71-CRELD2
Genes (49): CREM, CRH, CRHBP, CRHR1, CRHR2, CRIM1, CRIP1, CRIP2, CRIP3, CRIPT, CRISP1, CRISP2, CRISP3, CRISPLD1, CRISPLD2, CRK, CRKL, CRLF1, CRLF2, CRLF3, CRLS1, CRMP1, CRNKL1, CRNN, CROCC, CROT, CRP, CRTAC1, CRTAM, CRTAP, CRTC1, CRTC2, CRTC3, CRX, CRY1, CRY2, CRYAA, CRYAB, CRYBA1, CRYBA2, CRYBA4, CRYBB1, CRYBB2, CRYBB3, CRYBG3, CRYGA, CRYGB, CRYGC, CRYGD

Column: jitc-12-4-s003.pdf-72-CRYGN
Genes (48): CRYGS, CRYL1, CRYM, CRYZ, CRYZL1, CS, CSAD, CSAG1, CSAG3, CSDC2, CSDE1, CSE1L, CSF1, CSF1R, CSF2, CSF2RA, CSF2RB, CSF3, CSF3R, CSGALNACT1, CSGALNACT2, CSH1, CSH2, CSHL1, CSK, CSMD1, CSMD2, CSMD3, CSN1S1, CSN2, CSN3, CSNK1A1, CSNK1A1L, CSNK1D, CSNK1E, CSNK1G1, CSNK1G2, CSNK1G3, CSNK2A1, CSNK2A2, CSNK2A3, CSNK2B, CSPG4, CSPG5, CSPP1, CSRNP1, CSRNP2, CSRNP3

Column: jitc-12-4-s003.pdf-73-CSRP1
Genes (45): CSRP2, CSRP3, CST1, CST11, CST2, CST3, CST4, CST5, CST6, CST7, CST8, CST9, CST9L, CSTA, CSTB, CSTF1, CSTF2, CSTF2T, CSTF3, CSTL1, CT45A1, CT45A10, CT45A5, CT45A6, CT45A7, CT45A8, CT47A1, CT47A10, CT47A4, CT47A6, CT47A7, CT47B1, CT55, CT83, CTAG1A, CTAG1B, CTAG2, CTAGE1, CTAGE15, CTAGE4, CTAGE6, CTAGE8, CTAGE9, CTBP1, MIA2
